Paper: PMC5603662
Source: Rummagene, which extracts columns of genes from supplementary tables. Genes are given as human symbols even where the study used another organism, and not in the table's order.

Column: fpsyg-08-01511.nxml--Unnamed_0
Caption: Table **3**  Frequency of conflict themes (rows) and number of conflict themes per subject (columns)C1C2C3C4C5C6C7
Genes (6): C2 C3 C4A C5 C6 C7
